Paper: PMC11182312
Gene lists read by software from the paper's tables and supplementary files (Rummagene). Names were converted to human gene symbols, whatever the organism studied; row order is not kept.

Column: Table_1.pdf-0-Surface_markers
Genes (5): CD163, CD14, MRC1, PROM1, PECAM1
